Paper: PMC11065703 (part 3 of 4)
Gene lists read by software from the paper's tables and supplementary files (Rummagene). Names were converted to human gene symbols, whatever the organism studied; row order is not kept.

Column: 401_2024_2727_MOESM15_ESM.xlsx-S12-Unnamed_19; 401_2024_2727_MOESM15_ESM.xlsx-S12-Unnamed_46
Genes (2304): KIF13A, TCF20, MAP2K5, TBC1D5, AKAP9, STIM1, YTHDC2, ADAR, ACSL1, NFATC2, FGFR1OP2, CYRIB, CCDC66, BAZ1A, FBXO42, PPP2R3C, CPED1, CHM, EP300, RASSF2, SPARCL1, CACNA1D, C1QC, R3HDM1, HNRNPU, VPS13C, ITM2B, ITGAM, GON4L, ANKRD10, HSP90AB1, B3GNT5, HNRNPA2B1, ASXL1, NCOA3, RAB39A, RNF130, ABHD18, TASOR, HSP90B1, VSIG4, UBE2K, KDM3A, SGMS1, PLB1, PIK3R5, NEK6, CYTH1, PIP5K1A, NBDY, OSBPL8, ZZEF1, ARHGAP22, MAP3K3, MGAT5, SLC39A11, SESN1, FNDC3B, APLP2, MAP3K2, ULK4, TRAF3, SLC25A37, PPP2R2D, SLC2A3, EIF2B3, ZNF706, SLC2A13, CHSY1, SLC4A7, TIMP2, PTPRM, BIN2, MARCHF6, TAOK1, SAFB, RBMS1, VASH1, ARHGAP26, ABHD12, GALNT1, MYH9, STX18, PLCL2, SENP7, DLG1, DIDO1, BNC2, ATP10D, RNF149, PALD1, RAB3GAP2, TIAL1, LMBR1, DNAJB14, KIF5B, SLC8A1, MANBA, RIN2, CDC42SE1, POGZ, SKIL, P2RX4, UBL3, MXD4, TUBGCP3, TBC1D2B, PPP3CA, NF1, SIGLEC10, ECHDC1, STK4, DPYD, PRPF38B, GIGYF2, ARHGAP17, CTNNBL1, WNT5A, SYT1, AQR, SLC7A6, SPNS2, SPP1, SH3TC1, R3HDM2, ZDHHC21, TBC1D14, CCDC50, HMBOX1, MAPKAP1, ATXN1, GNAS, ADPGK, CAST, MAN1A2, RALGAPA2, ELMO1, SERF2, ASXL2, PRKACB, MAP4, UBA3, MKNK1, SP110, CSNK1A1, ARIH1, NUFIP2, SLC23A2, ZNF106, SENP6, ANKRD17, LSM14A, ZMAT1, TRIM33, AHI1, CANX, UBR1, U2SURP, NSD3, ACTR2, ITGAV, CARD8, PTK2B, USP22, HSPBAP1, PITPNA, TET3, MTHFD1L, SFSWAP, TMOD3, KPNB1, SLC26A3, XPR1, SDCBP, GPATCH8, MLLT10, SPEN, IL10RA, ABHD2, KDM2B, GAS7, TNPO3, NDUFS1, SCARB1, CAPZA1, CEBPD, ST6GALNAC3, UTRN, XPO6, SLCO2B1, BIRC6, PTTG1IP, ZNF710, GIT2, SRGAP2C, PTAR1, PDE4B, TRRAP, RAP1GAP2, MACROD2, CHIC2, NIPBL, NUAK1, APBA1, LGALS9, TM7SF3, CAPZB, ERBIN, RYR1, RELCH, IKBKB, HMGB1, ATG4C, GPATCH2L, PTBP3, RICTOR, TPT1, KCNMA1, ATE1, SCIN, ZNF718, RASSF4, FMNL2, RNF38, TNKS, MCM9, KLHL24, ARID3A, MAPK1, LRRK1, SH3BP2, CBFB, SRFBP1, CYTH3, OXR1, AKT3, ARHGAP6, CARD11, FAR2, MARCKS, CFLAR, TBCA, SIRPB2, CLU, MAP4K4, YY1, TMEM106A, MIOS, RACK1, SMURF2, IL17RA, ANO6, HIPK2, GNB4, RUFY3, LUC7L, NUDT3, CLSTN1, DDX17, WWC2, RAB28, BNIP3L, CNOT1, PEBP1, HSPA1A, CTSH, WDR20, USP3, ZMYM4, RC3H1, STXBP3, FAM13A, UBASH3B, TAF1, ZFR, MFSD1, DTNBP1, VSIR, DIP2C, RPS6, SMCHD1, GMDS, FYB1, SMARCAD1, RNASET2, SYT17, DHX9, NFYC, KMT5B, ZNF438, LINGO1, SMARCA2, TET2, SNX1, THOC1, ACTG1, GAB3, IL6ST, HTT, LRBA, RFX7, TRANK1, ARHGAP5, SLC12A6, SUCLG2, SND1, DPH6, AUTS2, UBR2, SRSF11, SOS2, DENND11, CDK17, ERICH1, ATP6V0A1, COA1, ATP1A1, PHKB, DEK, DIS3L2, ARRB1, SLC15A2, ZNF292, GARNL3, HLA-DMB, UBE2H, TNRC6A, EPSTI1, WWP1, LAPTM5, ADGRB3, SMAD2, CNTNAP2, CPEB4, ARID2, GAB1, LENG8, ARL17B, STRN3, STK3, GPBP1, QKI, SORL1, CDK8, SRBD1, ZNF207, ACER3, CCAR1, OPA1, DAP3, ASAH1, CACUL1, NAA15, MAPK8IP3, TRIM44, R3HCC1L, ETV6, RPAP2, TMEM165, TTC28, FCHSD2, CDC73, PRKCB, ZCCHC7, SEPTIN2, MED13L, NFIA, HNRNPM, SGPP1, KHDRBS1, ROCK2, CCM2, LIPA, SIL1, ACIN1, KPNA1, UBQLN1, FAM135A, MTF2, PLCG2, VPS8, RBM6, NEK10, YWHAB, OTULINL, DOCK7, FAM149A, ARPC2, MYO5A, DOCK10, RIF1, KLHL8, SMG6, ARL15, ADD1, PIKFYVE, RANBP9, FRMD4A, PABPC1, HNRNPDL, NAP1L1, QSER1, HUWE1, EPS8, KLHL18, TRIP12, SETX, PNISR, ATR, PCM1, FCHO2, CEP192, DOCK4, FKBP15, BLTP1, CTTNBP2, HSD17B4, BMAL1, CYLD, GNG7, GRK3, MLXIP, MLXIPL, CYFIP1, APP, HELZ, AGO4, HNRNPA3, CYBC1, TMCC3, ERC1, ADAM28, DTNB, RTN1, USP9Y, RPL37, BABAM2, UBAC2, KLHDC10, CERS6, KLF3, TCF12, LRRK2, NSMAF, CTSS, RBBP6, ITCH, EHBP1, RBM25, NUMB, ATRN, SYNDIG1, GALNT11, EPB41L2, MBD4, EPB41, KMT2C, SUFU, CLEC16A, EXOC6, PTPRE, AGPAT3, PPFIA1, JAZF1, WDFY4, BRD10, RBM47, SNX27, EDA, HECTD2, MORF4L1, ZDHHC14, TTBK2, KPNA4, SLC44A1, RIC1, PPP1R12B, LILRB1, FOXN3, GLG1, ZC3H7A, BASP1, DDB2, RAPH1, AHCYL2, IKZF2, LDLRAD4, HERC3, OSTF1, HNRNPC, G3BP1, RNASEH2B, ADAP2, BCAS3, PELI1, ZFAND3, RASA3, STK17A, TPK1, ICE1, TRAF3IP3, TANC1, EGLN1, ANKRD12, RAB7A, MSI2, UBC, KDM1B, INVS, STX6, MITF, CCNH, SPG11, SPIDR, PPP4R3A, BCL2, CYRIA, RPS24, LRP1, CTSB, PTPRC, HNRNPK, TBC1D15, DNM3, AMD1, CIRBP, AFTPH, ANKH, P2RY12, NBEA, CYTH4, PCF11, DPP10, NHSL1, STRN, TAPBP, MTREX, ATXN7L1, TTC17, RAP2A, PRKAG2, SRGAP2, CCDC88A, TMEM260, KLHL6, CTNNA1, SNX9, DENND6A, ARIH2, SRSF4, TNFSF13B, CPQ, MAP3K14, PSME4, KAT6B, AIDA, NIBAN1, PPP2R2A, CADPS2, PBX3, ESF1, CAPN7, RNMT, ARSB, UBE3A, HM13, TMEM51, SEC14L1, FBXW11, TMEM163, NFE2L2, PIK3CA, HECTD4, MIB1, TRIM14, AKAP13, AMPD3, PLCL1, ASAP1, FARS2, MYOF, ITGAX, UHRF2, DHRSX, MPZL1, TBC1D4, CREB1, SPATS2L, ANKRD26, NUP153, PACS2, SECISBP2L, TMEM181, RAB10, GALK2, RHOQ, SERINC1, PKD2, CAMK2D, SNRNP70, RPS6KA5, ASH1L, PDGFC, ANKRD36C, SH2B3, RCSD1, UBR5, SPRED1, ATF6, SLC30A9, ARL5A, AP1B1, ACACA, PIGN, BCLAF1, CKB, NAV2, CHD2, NSL1, LRRTM4, LY86, TTC13, GLCE, PGK1, RECK, EEA1, LAIR1, PDK3, RPL14, CDC14A, CSDE1, CMKLR1, FAM133B, CNOT4, IQGAP1, SNAP25, THRB, KIAA0232, DCAF5, SENP5, LRCH1, ARHGAP25, FAM120B, GGA2, HNRNPD, SON, BMP2K, ANAPC5, PITPNC1, ARMC8, VPS29, GTF2F2, COP1, SHPRH, MED15, WDR70, DPP8, C1orf162, FCGBP, DNAJB6, SSH1, PRKCA, CD4, S100Z, ARHGEF12, PDE7A, RASA1, MACF1, NUBPL, LMF1, KIF1B, IRS2, ALOX5, SKI, EVI5, GRAMD1A, UBE2G2, PARP4, RSU1, TBC1D8, DAP, NUDCD3, TTC7A, CAPRIN1, NRXN1, SLC1A3, TDRD3, DHTKD1, NCKAP1L, CSNK1D, EIF3A, AP2A2, PARP14, NAV3, RBMX, PTPN12, CSMD1, ARHGAP35, ZMYM2, CLK1, UBE2D2, WDFY3, SCAF11, SCARB2, WDR33, CD58, HIVEP3, GPBP1L1, STX8, NCOR2, SPIN1, PRKCH, MICU2, UBXN2B, PREX1, CWF19L2, GNB1, LNPEP, PDXK, ANKIB1, MIER1, LARP4, MAP4K3, MTR, UBE2R2, SLC25A36, CLCN5, CHSY3, ARHGAP31, C3, WNK1, RREB1, FBXL4, WDFY2, STK38L, SACM1L, EEIG2, HLA-DPA1, PCCA, SH3RF1, VMP1, TCF7L2, SP100, RBFOX1, EDEM3, KHDRBS3, PSAP, TM9SF3, GATAD2A, SETD2, INO80D, STAG2, MCPH1, SNX14, XRN2, FAR1, TMEM65, KCTD12, NCOA2, KIF16B, ATP11B, SLC38A10, BPTF, NRGN, INPP4A, PRDM2, NKTR, KIAA0930, GCNT2, REL, ZMAT3, TMEM131, ARFGEF1, HSP90AA1, RSF1, TMIGD3, YLPM1, HTRA1, CTSC, GPR34, UBR4, SPPL2A, ITPK1, NRXN3, TNFRSF1A, GNAI3, STX12, SH3RF3, SDCCAG8, B4GALT1, USP40, RPL8, GPX1, MBNL1, RALGAPB, RPLP1, ZNF652, PDK4, FRMD4B, FBXW4, USP53, ARHGAP32, TAPT1, SPECC1, RHOA, HERPUD1, RSRP1, MAN2A1, ZNF407, C1GALT1, NUP42, HLA-B, ADAM10, MAGI1, MCM3AP, MAF, LRCH3, DNAJC1, DOCK5, LYN, CSPP1, MFF, AKAP11, LARGE1, EPN2, RRBP1, SIPA1L2, PPHLN1, PEAK1, PPP1CB, PTPN1, PCNX1, ZRANB2, GLS, KIAA0319L, DCAF7, NPC1, TLK1, CCNT2, AUH, IL4R, ATF7IP2, FAF1, ZNF638, WBP1L, SMURF1, ARHGEF40, DNM2, SAMD8, ARFGEF2, MCCC1, RNF213, PTPRD, MAML3, SLC20A2, IRAG2, TANK, LATS1, RCOR1, TMEM245, GBE1, IRF8, NAA16, EHBP1L1, CMSS1, OCIAD1, DDX21, CCSER2, TMEM131L, ANO10, RAB31, CTTNBP2NL, ATP2C1, MED13, GPCPD1, ZEB2, EPB41L3, N4BP2L1, MAPK8, USP7, PIK3R1, RPS6KA2, ETNK1, CPLANE1, SFPQ, VPS53, AKNA, MYSM1, TNS3, TLE4, DRAM2, ATF2, FBXL20, ST8SIA4, ARHGAP15, CEP85L, TMBIM6, PRKAR2A, HRH2, PKM, DCAF6, MRTFB, CMTM6, ZNF83, PRIM2, CMTM7, USP33, ZNF518A, OGFRL1, CD163, DENND4C, PRP4K, NFKB1, INTS10, VPS35L, ARHGDIB, CLCN3, CDC42SE2, SMG7, IMMP2L, ZDHHC17, BRD4, SNX2, SLC39A10, SUSD6, H2AC6, NBPF1, ZFP36L1, NRF1, DEF6, RPS6KA3, LPP, FNDC3A, VPS50, MPRIP, LPIN2, SOCS6, DST, PTPRJ, EML4, CD14, ZNF618, FAM168A, BCAT1, YWHAG, ZNF609, MFSD11, IREB2, IGF2R, UBE2D3, DYNC1H1, ANKS1A, PLCB2, STAM2, OGT, ZNF516, MAN1A1, FOXO1, ATG16L2, MAP4K5, COLGALT1, SPIRE1, CLIP2, SPATA6, SESN3, SEM1, UPF2, OFD1, FTO, GBF1, HNRNPR, EIF5B, CCDC7, STAB1, STT3B, ELP4, ALPK1, OSBPL9, TAB2, TIAM1, MAVS, PRKCE, APBB1IP, KIDINS220, MGST2, URI1, RABEP1, DDX5, UBA6, SMAP1, RAD23B, GPD2, NEDD4L, MYO9B, RPTOR, EPS15, ZFAND6, AGFG1, NSD2, CHD9, NFATC3, FAM120A, NOL8, GAB2, FER, CST3, TRPC4AP, RIN3, LRRFIP1, ATG7, PAK1, GCC2, OLR1, MERTK, WAPL, CAMSAP2, ATRX, PILRA, MGMT, CAMTA1, PSEN1, AFF4, PRKDC, MKLN1, RABGAP1L, APPBP2, BMPR2, SRRM2, RUNX2, SETD5, KYNU, SEC62, TNFRSF1B, JAK2, LYPLAL1, HERC1, TMEM117, CLEC7A, CDC14B, SEC24B, EIF2AK4, IST1, WWP2, CHD6, IFNGR1, BAZ1B, ANKMY1, SRRM1, DENND3, KBTBD12, IWS1, RUBCNL, CD86, TBCD, HDLBP, RPL41, ETV5, ACAP2, PLD1, VPS13B, FCGR1A, CEP350, ITFG1, MICU3, NPAS3, DCAF10, VPS54, SLTM, TUBA1B, MTUS1, FTL, STIM2, TGFBR1, RNF13, THRAP3, VOPP1, ATP2B4, DAAM1, DYRK1A, SMYD3, RSRC2, YWHAE, MAPK14, PPIP5K2, RPRD2, TGFBR2, EIF4A2, ERI3, PRKCD, RABGAP1, PHC2, ACSL3, NR3C1, PPARD, TTC27, ZBTB20, TAF15, KDM7A, PDXDC1, SUMF1, MAT2A, RPL19, UGP2, GAPDH, SKAP2, TNKS2, BICRAL, AAK1, SPTLC2, MTMR14, STAT3, SOAT1, N4BP1, LMO2, PWWP3A, GALNT10, USP48, RALGAPA1, ZNF780B, C1QA, P3H2, TPCN1, TMSB10, NAIP, UBR3, PJA2, BIN1, KCNIP1, ANKRD36, FLI1, TRAPPC10, SEC24D, FUS, CDK13, IFNGR2, BLTP3B, PSD3, TLR1, DTNA, NRG3, TYMP, UIMC1, UBE2B, KLC1, CLIP1, STXBP5, DENND5A, SAMD9L, SRGAP1, MRTFA, BTRC, PICALM, PELI2, EIF5, UBE4B, SNX6, DHX36, IL18, ABI1, PIK3C3, SRGAP3, VAV1, ST3GAL1, HNRNPH3, MEF2A, RESF1, FCGRT, GANC, IQCB1, RB1, FXR1, UBAP1, GRID2, RASAL2, CDK19, OXSR1, ARL8B, USP9X, NUCKS1, TXNIP, SFT2D2, DHRS3, ERCC6L2, GAREM1, ABI2, SPG7, DOP1A, TLR2, PPP1R12A, LAT2, OSBPL1A, E2F3, PHACTR2, MAN1C1, CLASP1, TBC1D1, GAK, EPC1, ZSWIM6, RTTN, ZNF24, NSD1, DIAPH2, LUZP1, KCNQ3, OGDH, FNBP4, DMXL1, TCF25, RPS9, GRK2, PRMT2, USP8, TJP1, HNRNPH1, ZNF254, CDKAL1, CAMKMT, TTC14, KIF2A, MTCL2, MOB1B, MAX, RBM39, ZNF644, SYTL3, ACBD6, AFG2A, SLC2A9, LARP4B, CREBRF, ZNF800, MBD5, PUM2, TBXAS1, SF1, KAT6A, RALY, COTL1, RPL28, CTDSPL2, USP24, RAF1, STRBP, FTH1, ELOVL5, SEC22A, VPS13D, CUL5, IRAK3, SWAP70, GAS6, SETBP1, ANKFY1, ADAM9, DLG2, CNOT6L, AOAH, MAP3K1, NMT1, TTC3, TLK2, CTSZ, ANAPC16, PAK2, OLA1, PITPNB, TBC1D9, DOCK8, IPCEF1, TAOK3, NR3C2, PHACTR4, NABP1, PCBP2, CCNI, CYB5R4, AGO3, CREBL2, TSC22D2, TYROBP, PIP5K1B, DSCAM, TRPM2, MS4A6A, MGAT4A, LINC02798, DEPTOR, GSK3B, TPR, CX3CR1, CDK12, RAC1, NAALADL2, WDPCP, PAXBP1, MIA3, TANGO6, CSF2RA, HK2, PCNX2, KMT2A, LCP2, TRAPPC12, RYK, NDFIP1, SNX29, FBXO34, ZNF148, ATP11A, PARP8, MAP2K4, ARMH3, ABHD3, GOLM2, UBE2O, PDCD6IP, ARAP1, RPL13, CAPZA2, CTNND1, GLB1, EXOC6B, SAMSN1, USP15, ATP1B1, MCF2L, PARN, PSMA1, INTS6, LARP1, ACTR3, MARK2, MTMR3, RTN4, GALNT2, NEK1, HDAC4, TRA2B, ZNG1E, NRDC, FOXJ3, PARVG, CHD8, PPA2, PRPF40A, CACNA1A, STAU1, ARFIP1, ABCA1, KRCC1, NR2C2, ITSN2, STAT6, PKN2, OGA, LRRFIP2, HDAC9, MIS18BP1, UVRAG, LY96, FRYL, CHPT1, NRP2, EYA3, TFCP2, ZNF846, MED27, PLEKHA5, RB1CC1, SIK3, RNF145, CD84, NBEAL1, ABL1, ZNRF2, SLC38A2, OSBPL11, NUP214, RPL5, BTBD10, CRK, SNX3, ADK, NIN, RERE, ABL2, RASSF8, UBXN7, KPNA3, PARP9, THADA, PHACTR1, TBCK, ZNF431, QTMAN, SLF2, CD74, EIF1, MBD2, CHD1, PRKD3, UBN2, FIG4, CDC42, CMIP, DNAJC7, RAPGEF1, PAFAH1B1, PBRM1, XIAP, NGLY1, MSR1, RAB14, HSPH1, PIK3CB, ZBTB1, SSH2, LCORL, CBFA2T2, KCNK13, TMEM87A, PRKRIP1, AMBRA1, PMS1, ZFYVE16, BMPR1A, IGF1R, MINDY2, REV3L, DDX60L, MTMR10, CHN1, PIAS1, CCNY, NOL4L, WASHC4, ATG5, SHOC2, DMTF1, DOCK2, RYBP, HCLS1, USP6NL, GNA13, ARHGEF11, SCFD2, SIPA1L3, CAB39, JMJD1C, BHLHE41, KANSL1, APMAP, ZNF124, SLC9A9, PPM1L, STAMBPL1, ST6GAL1, RSRC1, EWSR1, NEK7, VRK2, FMN1, SDK1, UBE2E3, PTAFR, PYGL, ME2, HEATR5B, ZMYND11, FGD4, PTPRA, L3MBTL4, NT5C2, CELF2, FOXK2, RCBTB2, MDM4, RANBP2, GLUL, NCOA6, AVL9, CUL1, HLA-A, TRIM56, INO80, ZXDC, EHMT1, SARAF, EMSY, RPS11, TAF1D, P2RX7, TMSB4X, ADCY7, CDK6, YWHAZ, ARL6IP5, JAK1, RAB11A, LMBRD1, SCAMP2, GAA, CRADD, RBM5, CTBP2, KANTR, DOCK11, P4HA1, CLINT1, CNBP, CUX1, TNRC6B, TASOR2, ZNF91, GATAD2B, PDS5B, SLC38A9, HIPK3, REV1, NHLRC2, RAB8B, SNX24, NSMCE2, SREK1, GNAQ, XKR6, SMARCC1, LIMS1, FMNL3, TRPM7, LIMK2, ZMIZ1, ADAM17, NOTCH2, CPM, ANOS1, EEFSEC, FOXO3, RDX, PSMD1, C1QB, CLEC2D, TM9SF2, GRAMD1B, SRSF5, EXT1, PCDH9, SMC5, TMEM168, MARCHF3, TRIO, APOE, CBR4, SLC11A1, IFI16, MDN1, HAMP, ITPR2, CORO1C, MSRA, PIP4K2A, NRIP1, XPO1, ZNF217, ALCAM, CLTC, EIF3H, RNF217, PPP1R10, APPL2, ANK2, IKZF1, FAM193A, TRAPPC9, DCP2, HLA-E, RPS19, MAP3K8, SH3KBP1, FUBP1, RALGPS2, PHYKPL, CCND3, SETD3, MTSS1, JARID2, PTMA, RNGTT, GNPTAB, VPS41, NUMA1, TAF3, PPP4R3B, RAB12, CENPP, ACSL4, TNRC18, ARHGEF2, METTL21A, STAG1, CERT1, RUNX1, USF2, NLRC5, XAF1, ECPAS, ZC3H13, ULK2, HECTD1, SP3, TM6SF1, RAPGEF2, SMG1, RNF216, PI4KA, CLOCK, SLC2A5, VWA8, XPO4, MYCBP2, DDX24, NNT, ACTB, SLX4IP, PTBP2, ATXN2, ARHGAP12, GDI2, PLP1, HSPA9, JAK3, VPS45, SMAD3, SERGEF, SLC10A7, RGL1, PURA, TMX3, SEC63, LCP1, AP1G1, CHFR, ARMH4, MARCHF1, HPGDS, MAP3K4, ATP8B4, UBE2E2, CHD7, ARHGAP18, ARRB2, BLTP3A, EPC2, RHOT1, MYO1F, MYO15B, PPP3CC, YTHDC1, EXOC2, SEPTIN7, ARID4B, DAGLB, PTPN18, JDP2, RAP1GDS1, DIP2A, SYNRG, KIAA1328, PCED1B, RBPJ, SPRED2, DNAJC5, CPVL, ADGRG1, RPS2, XRCC5, PHF14, RAB2A, CEP128, GOLGA4, KDM3B, DYNC1I2, MAPRE2, ALG13, FMNL1, PHF20L1, TNFAIP8, WWOX, PLD3, PPP4R2, HERC4, SERPINB6, MEF2C, COG5, RBM33, NEDD9, CDK5RAP2, PHF21A, H3-3B, EEF1A1, ENOX2, ARHGEF6, DMXL2, TMOD2, RNF115, RGS10, CADM2, BCKDHB, CASK, TBC1D16, TTC7B, CHORDC1, RAB6A, PRR14L, MMP24OS, SCLT1, CEPT1, NPEPPS, ITGB2, TRPS1, RPS8, AGPS, ATP9B, SP140, TPM3, NLK, SUGP2, LST1, IL13RA1, ROCK1, RAP1A, KDM2A, CSF1R, SMAP2, HK1, ABCC4, FBXW7, WNT2B, PHTF2, KDM4B, SS18, LPCAT2, TANC2, CRLF3, RFX3, NUP98, ARHGAP27, NSF, THOC2, KDM4C, STX7, GGNBP2, PTGES3, LONP2, TNPO1, CTNNB1, EXOC1, ATXN3, SLC11A2, C6orf62, CD53, A2M, COPA, GAPVD1, SECISBP2, FKBP5, PDE8A, BCL2L1, GPRIN3, WIPF1, TOP1, STAU2, METTL15, INSR, TMLHE, TUT7, CCNL1, ZKSCAN1, ZMYND8, ST3GAL5, MYO9A, PIK3CD, DDX46, TRAK1, IL1RAPL1, ADNP, RAB3GAP1, LARS1, PRKX, FGD3, SH3BGRL, NEMF, CHKA, CIITA, UBXN4, APC, TAL1, PDE3B, SEPTIN6, NFIC, GCA, OS9, SERPINB9, ZNF654, BTBD7, CLASP2, SFMBT2, SEC31A, NCOA1, FNIP2, DGLUCY, ZFHX3, ARGLU1, PAPOLA, FBXL5, DDX3X, CAMK1D, APPL1, TAX1BP1, RGS1, HLA-DRB1, RPRD1A, CARMIL1, PTK2, SAMHD1, XRCC4, DIP2B, CHST15, SCFD1, SNAP23, ERGIC1, AXL, KCNIP4, CCDC91, UGGT2, GPHN, TBC1D12, ARHGAP24, PHF3, PCNX4, RASSF3, PIAS2, BAZ2B, ANKS1B, SLMAP, ATF7IP, RPS3, ZFC3H1, ELK3, ZNF280D, FNBP1L, HP1BP3, MSN, CSF3R, RHBDF2, DLGAP1, GPR107, EXOC4, ABCC5, WDR26, ZC3HAV1, DOP1B, CBL, SF3B1, RNF150, PPP1R21, PLAGL1, RUBCN, CNOT2, DICER1, FCGR3A, SIRPA, CNTRL, PPP6R2, TUT4, LAP3, FNBP1, ATP6V1H, MECP2, PLA2G4A, NAA25, ATG10, MBNL2, MLLT6, FAM13B, ZBTB38, PIK3AP1, TRA2A, HLA-DRA, HCK, MACROH2A1, TRIM22, YPEL2, VPS35, ASCC3, SPOPL, AFF1, DNAAF9, PNN, TMT1A, SPI1, TRIM38, GSN, PPP3CB, ERP44, PFKFB3, HECA, UTY, EIF2AK2, SLC25A13, BCAR3, ZNF562, MAP2K1, PAN3, RPS6KC1, ELL2, DYM, SORT1, EP400, DNM1L, ETS2, DHX15, CSNK2A1, NCOA7, DNAJC13, LHFPL2, BRAF, NCK1, SPPL3, DOCK3, FLOT1, PAG1, ASPH, CDYL, MSH3, ANKRD11, SCMH1, FOCAD, GLDN, ELF2, LCOR, ARID1B, KAT2B, PPP6R3, NPTN, ARAP2, N4BP2L2, BTAF1, INPP5D, GDAP2, RLF, VAPA, YAF2, BICD1, ARID5B, ARHGAP21, ARID4A, IPO7, MON2, PPP2R5C, GPATCH2, TSPAN14, DISC1, PDSS2, MGA, CUL4A, STK32B, AIG1, AGTPBP1, TBL1XR1, ANKRD13D, RGS12, AEBP2, SCAF8, MAP1B, PTEN, RPL37A, NSRP1, USP10, CALM1, CGGBP1, PDS5A, ERC2, ANXA4, ATP2B1, RPL11, BDP1, IFNAR1, RNF111, MIA2, IL1RAP, BRWD3, DELE1, SLA, SHTN1, MBTD1, FUT8, KCMF1, GOLGB1, FRS2, VGLL4, SGK3, RCOR3, ATP11C, PLEKHO1, LRMDA, SLC35F5, KMT2E, SYK, ATXN10, MTDH, STK24, FGD2, TOP2B, KDM5A, WASF2, SERTAD2, EPG5, SEMA4D, WDR11, BTBD1, CD81, PUM3, CREG1, ATP6V0E1, KCNQ1, ATP6V1B2, APAF1, TBC1D22A, NPL, BRWD1, GSAP, UBE2E1, USP25, HERC2, AOPEP, ITGA9, ADIPOR2, PRRC2B, BCL6, LUC7L3, HYCC2, SCP2, COMMD1, GTF2I, ZFX, TMEM156, AKAP10, MOB1A, POU2F1, LPAR6, ARID1A, TFEC, CEP170, ENTPD1, PCMTD1, PLSCR1, CELF1, ZNF33A, ADGRE2, SNX30, WDR41, POU2F2, SPAG9, HIF1A, RNPC3, BANP, ACYP2, CDC42BPB, DCLRE1C, USP32, SAMD4A, AP2B1, KANSL1L, KLF6, ATP6V1C1, SNCA, UST, TCERG1, PUM1, RNF19A, USP4, PIBF1, FGGY, MYO1E, SEL1L, SKIC3, OSBPL3, LPGAT1, POM121, LRP1B, CEBPB, NFAT5, TACC1, SRGAP2B, ZNF277, SAMD12, CUL3, SRGN, COMMD10, TGOLN2, NLRP1, KLHL5, SAT1, DENND1A, C2CD5, BLNK, ANKRD44, MAGI3, TLN2, HPS3, MDM2, KDM6A, PSPC1, IBTK, ZNF451, FHIT, RBM26, HOOK3, WDR7, ST3GAL6, UBE3C, DNAJC3, SCAPER, WDR37, SIPA1L1, ANP32A, PRRC2C, NCK2, SRPK2, ATP13A3, FBXO11, CSGALNACT1, YEATS2, XYLT1, GPR155, CPEB3, CHCHD3, SOS1, PRKN, SIK2, TYW1, WAC, HAVCR2, TENT2, RNF144B, USP47, EIF4G3, DDX10, MAGI2, STAT5B, ARHGAP45, CHST11, ABR, ITGB5, DDX6, RASGEF1C, CPSF6, MARK3, SBNO1, ZEB1, B2M, HS3ST4, SAMTOR, DPYSL2, BBS9, ANKRD13C, ATM, KTN1, FOXN2, GNAI2, WSB1, ELF1, RASA2, GALNT7, SRSF7, BTBD9, FEZ2, SNX18, PADI2, KLHL2, FOXP2, MGAT1, MBP, STK10, CYBA, EFR3A, TCF4, MAP3K5, MBTPS1, NFX1, ZNF236, RASGEF1B, LPAR1, TGFB1, PRAM1, TLE3, SSBP2, TLR5, MAST3, MVB12B, MICU1, ZBTB16, CREBBP, PIK3C2A, TRIP11, STARD13, SNX13, TPP2, ITPR1, PANK2, PPP2R5E, GPM6A, CAP1, DNMT3A, FBXL17, BBX, LRPPRC, NAP1L4, XRN1, PHC3, MORC3, TUG1, RCC2, ARHGEF7, LYPLA1, VTI1A, ARHGEF10L, RAD51B, ATP2A2, FOXK1, NCOR1, RAB1A, UGCG, TIAM2, CFDP1, ZBTB35, FARP1, DENND4A, BOD1L1, CD300A, RAP1B, PACS1, MARCHF7, MPHOSPH8, REPS1, ZFP36L2, PPIG, CNTLN, TBK1, PGM5, PDE4D, DARS1, PHIP, TENM4, TRAPPC8, CDC27, NRP1, ARB2A, CWC27, CD2AP, NCKAP5, TMCC1, DCTN4, LSAMP, PLXDC2, CREB3L2, BACH1, PPM1K, POLK, PACSIN2, PHF20, LRRC37A3, GLCCI1, RPS6KA1, NASP, IGSF21, PLEKHA2, EVL, HIBCH, GOLPH3, SBF2, SUPT3H, C9orf72, AP3B1, RHBDD1, VEZT, GRB2, LYST, MAML2, IL6R, KIF13B, RSBN1L, ATAD2B, KATNBL1, TMC8, RTN3, USP34, NBAS, SGK1, PTPN2, USO1, IRF2

Column: 401_2024_2727_MOESM15_ESM.xlsx-S13-Module_Genes_Micro
Genes (629): ADGRG6, SLC15A2, FOXN3, SRGAP2, TUBA1B, SERPINE1, PPARG, PCDH9, MKNK1, RBM25, CCND3, KNTC1, NCOA2, APOE, SH3PXD2A, AOAH, HSPA1A, DNAJA1, UGCG, ARHGAP15, MMRN1, UHRF1, HIF1A, FRMD4B, GPD2, CENPK, KANSL1, HLA-DMB, ZC3HAV1, APCDD1, SERPINB9, IQCJ-SCHIP1, IGSF21, CHN1, CAPZB, PHC2, FMNL2, BIN1, MLKL, SOX5, ELL2, CTSB, GAPDH, KCNQ3, RUNX1, HSP90AA1, PPP1CB, HSPA4L, DTL, NPL, RBPJ, FAM168A, MSR1, SGK1, LRIG1, MAML2, GLDN, MTSS1, LINC02798, H3-3A, DOCK2, DDX17, PDE8A, STARD13, GPSM2, SSBP2, ZFP36L2, NUDT3, ZFHX3, ELMO1, CYTH1, P2RY12, TACC3, YWHAB, CA8, HPGDS, SETBP1, RGS2, MITF, ASAH1, KIF4A, KCNMA1, RAP1A, ANLN, TTC14, TCF12, SNX29, MELK, GAB2, HLA-DRB1, PGK1, TPRG1, ZNF367, SFMBT2, CEMIP2, MAMDC2, CGAS, LDLRAD4, CDK14, SH3RF3, MERTK, NEDD4L, PLP1, ST6GAL1, PRKACB, PTPN1, RGS16, LSAMP, DNAJA4, PFKFB3, ADAP2, ADGRG1, NCAPG2, MCF2L, STAB1, SDK1, QKI, METTL21A, USPL1, BACH1, CLEC7A, LMNB1, FKBP5, PCNX2, RIPK2, NRGN, SRGAP2B, TBC1D14, EIF5, BLNK, CSGALNACT1, ZNF124, FCHSD2, FGD2, REL, SPATS2L, HERC4, ERC2, NCK2, MB21D2, CLIC2, C5AR1, NKTR, ZFAND3, LRRK2, GNA13, RPLP1, MAP4K4, ATG7, ARHGAP18, TPT1, TLN2, RUNX2, FOXP2, ST6GALNAC3, GPNMB, MARCKS, TENT5A, NRXN1, PTPRD, PRNP, ETV6, PHACTR2, NFKBID, EIF4G3, MICOS10, MVB12B, ARHGAP25, FCGR3A, RAD51B, CELF2, PEBP1, CHSY1, ST13, HSPE1-MOB4, RNF144B, CPED1, ATAD2, KNL1, PNISR, MBNL2, IER5, ABR, TYMP, ITGAX, SNAP25, P3H2, KHDRBS3, SYAP1, IRAK2, PTMA, DIP2B, PLCG2, UBB, HNRNPU, SLC8A1, PDE4B, ZNF710, TMSB4X, CLIP2, BHLHE41, TRPS1, LYVE1, CCNY, ATP1B1, MAT2A, ATP8B4, NSD2, TRA2B, ADAM9, BLTP1, CD74, EEF1A1, MBOAT7, RNASET2, OXR1, EYA2, B2M, ADAM28, CLSPN, VMP1, KBTBD12, CST3, TNFRSF1B, MAP4K3, HMOX1, LRRK1, PER1, ABCA1, PDK4, GNAQ, PLEKHA5, CD69, NLRP1, HCLS1, ADAMTS17, CSMD1, ATAD5, DSCAM, RPL37, TSHZ1, SRRM2, FLT1, MIB1, FOS, MPHOSPH8, ZBTB16, NCKAP5, UBC, SORL1, AKAP13, PTPRE, PSAP, PTGES3, MGAT1, SMC4, PLA2G7, PRKCE, ANKUB1, TENM4, CCDC88A, MS4A4A, MAN1A1, FTL, DPYD, USP36, RAPGEF1, CIT, CADM2, PIK3AP1, SRGAP2C, KATNAL2, ATM, FXR1, IQGAP2, C1QA, FNDC3A, JAZF1, PICALM, APBB1IP, HIBCH, H3-3B, TBXAS1, GALNT2, XPO1, HAMP, RAB1A, TMEM163, LRMDA, SERF2, AKAP9, HSPB1, SAT1, RGS1, ARHGAP26, MAP1B, CYP39A1, C1QB, RANBP2, LPAR6, EZH2, DST, SPARCL1, MRC1, TOP2A, LINGO1, RPS2, NAA16, SPRED1, DNAJB6, RPS19, PTPRJ, TIAM1, WDFY4, LIMK2, PTCHD4, KCTD12, GRID2, PLXNC1, TTC7A, NRIP1, FAM177B, NHSL1, SIPA1L1, TBC1D22A, SSH2, SCIN, DOCK10, INPP5D, PIK3R5, SLC2A3, DDIT4, SLC7A5, ELAVL4, CYFIP1, FHIT, DCAF6, MEF2C, NAV3, IL6ST, PRPF38B, NAMPT, BAG3, ZBTB20, RTN1, CYRIB, JARID2, PLAUR, MAP3K5, DIAPH3, RFC3, CENPE, ABHD3, LAT2, SPECC1, CTTNBP2, IL15, ARL15, SLC2A5, APOLD1, RPL34, CTNNB1, PARPBP, ZNF331, MED13L, BUB1B, MBNL1, HELLS, HLA-B, ASAP1, SON, DENND1A, IPCEF1, NRXN3, SPON1, HSPD1, F13A1, BRIP1, HDAC9, POLE2, FNIP2, HK2, ZFP36L1, GAS7, FLI1, ASPM, CREM, FAM110B, RAB20, KANSL1L, PRP4K, ATP5F1E, KLF12, RBFOX1, ZNF804A, POLB, RTTN, P4HA1, LHFPL2, FKBP4, MYO1E, CERS6, ATP1B3, GOLGB1, SOCS6, DISC1, CADM1, CHST11, MALT1, MAFB, SPP1, RPL13, MCTP1, TMEM65, TMEM156, ELOVL5, KLHL6, LYN, SKAP2, PAPOLG, FMN1, PPARD, LRRTM4, HSP90AB1, H2AC6, ANKRD44, FCGR2A, TANC2, HSPA4, DDX5, MKI67, SESN3, GPBP1, RPS8, ANKRD12, VEGFA, LY86, CHORDC1, EPB41L3, C12orf75, WNT5B, ATP2C1, SAMD4A, CALM1, RPL37A, MAGI2, GNAS, PELI1, FTH1, ATRX, GAB1, C3, PALD1, CLEC5A, PTPN2, SIPA1L2, CPM, MSN, LIMS1, KCNIP4, USP6NL, SLC25A37, PKDCC, CYSLTR1, ARID5B, RPL41, SERPINH1, DUSP1, HSPA8, SLC11A1, FANCI, PNN, APP, GOLGA4, RAB31, SPATA6, KIF11, ENGASE, RIN2, SPTLC2, HERPUD1, C1QC, ZFP36, HIVEP1, RNF13, SMAP2, IQGAP1, SRSF7, LPCAT2, TANC1, ZSWIM6, PLEK, PEAK1, RASSF3, ARHGAP24, NFKB1, DIAPH2, BTG2, TBC1D8, DYNC1H1, FGD4, ARHGAP12, SAMSN1, PTPRG, CLU, B4GALT1, KCNIP1, DPP10, ANKS1A, MTHFD1L, ARHGAP22, IL1B, BRCA1, ATP1A1, A2M, ANK2, NOTCH2, UBXN2B, PRKAG2, HS3ST4, SLC9A9, TFRC, DLGAP1, SDCBP, RTN3, MS4A6A, CNTNAP2, ABCC4, RPL11, CLK1, CYRIA, TMEM243, HSPA5, ANKS1B, MAGI1, SNAP23, SYNDIG1, SNCA, OSBPL3, SYTL3, MAF, DOCK8, BASP1, GRB2, GATM, RNF149, MPZL1, PDE3B, GBE1, DNAAF9, PARP8, FBXL14, MGAT4A, FAM13A, APMAP, CENPF, HLA-DRA, CASP1, NR4A3, BMP2K, PREX1, HSPH1, SND1, GPM6A, GK, UBE2E2, MAML3, RPL28, FCHO2, NEK10, PRKCA, GPR183, BOD1L1, STIP1, WSB1, HIVEP3, SLC26A3, AFF1, ITGB3BP, PRRC2C, SRGN, DENND3, DENND4C, CX3CR1, ATP13A3, KYNU, GLUL, CKB, POLQ, CD163, CENPP, C17orf67, PADI2, NRG3, SLC1A3, ACTB, SRGAP1, CD14, RPS11, LRP1B, SYK, FUS, MS4A4E, RASSF8, EPB41L2, RASGEF1C, DLG2, CD81, SYT1, CD83, NFATC2, AGFG1, RRM2, ADGRB3, ERO1A, MEF2A, THRB, CSF1R, RBM47, PIP4K2A, TAF1D, IL1RAPL1, STMN1, RUBCNL, TLR2, ITPR2, OLR1, CACYBP, ACSL1

Column: 401_2024_2727_MOESM15_ESM.xlsx-Genesets_used_in_this_study-canonical_senescence_pathway_Dehkordi_et_al_2021
Genes (22): RB1, CDK2, CDK6, ATM, BMI1, CDKN2D, E2F1, MDM2, E2F3, TP53, CDKN1A, ETS1, RBL2, ETS2, CDK4, CDKN2A, CHEK1, CCND1, TWIST1, SATB1, CCNE1, CHEK2

Column: 401_2024_2727_MOESM15_ESM.xlsx-Genesets_used_in_this_study-senescence_initiating_pathway_Dehkordi_et_al_2021
Genes (48): EGR1, IRF7, GSK3B, IRF3, PRKCD, IGFBP5, NBN, PIK3CA, ABL1, MAPK14, MORC3, TGFB1, MAP2K3, CDC25C, MAP2K1, ING1, IGFBP7, TP53BP1, CDKN1B, IGF1, SIRT1, TERF2, PLAU, ALDH1A3, IGF1R, CCNA2, CITED2, MAP2K6, SOD2, RBL1, HRAS, MYC, NFKB1, GADD45A, TERT, AKT1, CREG1, CCNB1, IRF5, IGFBP3, CDKN2B, PCNA, IFNG, NOX4, CDKN2C, SOD1, CDKN1C, ID1

Column: 401_2024_2727_MOESM15_ESM.xlsx-Genesets_used_in_this_study-senescence_response_pathway_Dehkordi_et_al_2021
Genes (44): TBX2, MMP1, TNF, CXCL8, VIM, FGF2, TIMP2, TBX3, IGFBP2, CCL20, CCL5, COL1A1, IGFBP7, CXCL2, IL11, IL6, NFIA, IL1A, TIMP1, TGFB1I1, CXCL1, IGFBP4, AKT1, VEGFA, SPARC, CCL8, SERPINE1, FGF7, COL3A1, MMP10, CXCL5, CALR, PLAUR, CD44, GLB1, LMNB1, SERPINB2, FN1, PTEN, CCL2, MMP3, VEGFB, IL1B, MMP12

Column: 401_2024_2727_MOESM15_ESM.xlsx-Genesets_used_in_this_study-cellular_senescence_GO_0090398
Genes (27): SIRT1, HMGA1, CDKN2A, MAPK14, HMGA2, SPI1, SMC6, TERF2, SMC5, PML, ECRG4, ID2, MAGEA2, ULK3, NSMCE2, SRF, TBX2, MAP2K1, CDKN2B, MAPKAPK5, KAT6A, CDKN1A, OPA1, PRKCD, TBX3, CALR, HRAS

Column: 401_2024_2727_MOESM15_ESM.xlsx-Genesets_used_in_this_study-regulation_of_cellular_senescence_GO_2000772
Genes (31): PNPT1, CDK6, B2M, CDKN2A, TWIST1, ABI3, MAP3K3, ZKSCAN3, NEK4, HLA-G, BMAL1, TERT, YPEL3, NEK6, ING2, RSL1D1, HMGA1, NUAK1, AKT3, VASH1, SLC30A10, SIRT1, RBL1, YBX1, FBXO5, KIR2DL4, EEF1E1, HMGA2, ARG2, TERF2, CGAS

Column: 401_2024_2727_MOESM15_ESM.xlsx-Genesets_used_in_this_study-replicative_senescence_GO_0090399
Genes (12): CHEK1, SERPINE1, MME, ATR, ATM, CHEK2, ROMO1, PLA2R1, TP53, WNT16, TERT, CDKN2A

Column: 401_2024_2727_MOESM15_ESM.xlsx-Genesets_used_in_this_study-Cellular_senescence_KEGG
Genes (156): CDC25A, HLA-C, SIRT1, CALML3, TGFB3, CALM1, HLA-F, TGFB2, CCND3, CALM3, CCND1, IGFBP3, CCNB3, CXCL8, CCNB1, CDK2, AKT3, NFATC2, CDK1, FOXO3, RAD50, SMAD3, SMAD2, PTEN, CDKN1A, NFATC4, HIPK3, CCNA2, CHEK1, PIK3R3, BTRC, CCNA1, TSC2, CCNB2, SERPINE1, ATR, HLA-A, PPP3CC, VDAC2, CCND2, RASSF5, SLC25A6, TGFBR1, PIK3CD, RB1, PPP1CC, PPP3R1, NRAS, SLC25A4, MAP2K3, LIN52, GADD45B, E2F2, RBL1, MAPK13, PIK3CB, GATA4, E2F1, CALML4, SLC25A31, PPP3CA, MYC, PIK3CA, TP53, ETS1, NBN, MAPK14, HLA-E, CCNE2, RHEB, MRE11, SLC25A5, ZFP36L2, HIPK2, CALM2, RAF1, CAPN1, CDK4, MAP2K2, E2F5, VDAC1, MAP2K6, RRAS, ITPR2, PPID, ITPR1, CHEK2, EIF4EBP1, MAPK1, MAP2K1, RRAS2, NFKB1, CDK6, ZFP36L1, PIK3R2, RAD1, MAPK11, MAPKAPK2, MDM2, MAPK3, FOXM1, RELA, LIN37, AKT1, RAD9B, RAD9A, CCNE1, FOXO1, AKT2, HIPK1, TGFB1, IL6, HLA-G, TRAF3IP2, KRAS, TRPM7, CAPN2, MYBL2, TRPV4, HLA-B, HUS1, GADD45G, IL1A, VDAC3, E2F4, MTOR, PPP3CB, TGFBR2, RBL2, ITPR3, ATM, E2F3, GADD45A, RBBP4, MCU, CDKN2B, HIPK4, MAPK12, MRAS, NFATC1, PPP3R2, PIK3R1, CACNA1D, KIR2DL4, CDKN2A, PPP1CB, LIN54, NFATC3, HRAS, SQSTM1, FBXW11, CALML5, PPP1CA, LIN9, CALML6, TSC1

Column: 401_2024_2727_MOESM15_ESM.xlsx-Genesets_used_in_this_study-intrinsic_apoptotic_signaling_pathway_in_response_to_endoplasmic_reticulum_stress_GO_0070059
Genes (29): CASP4, TRAF2, ATP2A3, RNF186, CHAC1, TNFRSF10B, TMEM117, DAB2IP, ERN2, ERN1, ITPR1, TRIB3, MAP3K5, QRICH1, DNAJC10, ATF4, DDIT3, AIFM1, BAK1, BAG6, BBC3, BCL2, ERO1A, BAX, ATP2A1, CEBPB, BRSK2, PPP1R15A, SELENOK

Column: 401_2024_2727_MOESM15_ESM.xlsx-Genesets_used_in_this_study-regulation_of_endoplasmic_reticulum_stress-induced_intrinsic_apoptotic_signaling_pathway_GO_1902235
Genes (22): TXNDC12, OPA1, HERPUD1, PARK7, PRKN, PMAIP1, SYVN1, BCL2L11, CREB3L1, NCK1, CREB3, DDIT3, EIF2AK3, LRRK2, SELENOS, RNF183, BOK, MAGEA3, XBP1, HSPA1A, TMBIM6, BCL2L1

Column: 401_2024_2727_MOESM15_ESM.xlsx-Genesets_used_in_this_study-regulation_of_response_to_endoplasmic_reticulum_stress_GO_1905897
Genes (14): WFS1, PIGBOS1, FCGR2B, LPCAT3, MANF, MBTPS2, NUPR1, NR1H3, USP19, EIF2AK3, CLU, NR1H2, AQP11, ALOX5
